Paper: PMC6903450 (part 4 of 5)
Source: Rummagene, which extracts columns of genes from supplementary tables. Genes are given as human symbols even where the study used another organism, and not in the table's order.

Column: JCSM-10-1295-s011.xlsx-E-Gene_Name
Caption: (some CpG sites are annotated with multiple gene names and regions, Supporting Information, Table **S2A**)  Table S2. Supporting Information  Click here for additional data file
Genes (508): CYLD HSPA1B SEPTIN3 PEX10 ATG4B SCN4B PLXNA2 SUPV3L1 USF3 DTWD2 SNAI3 PPP6R1 EIF4G3 CARHSP1 DPH5 POPDC1 SLC12A1 PRKAB2 UBA1 CCNE2 ZBTB22 METAP2 CALM2 PSMA6 TATDN2 VDR FBXO34 S100PBP SFR1 AP3D1 ANKRD12 ERH THBS1 SCGB3A1 FGFRL1 H1-10 EXT2 SPIRE2 UBXN8 F2R PARP9 NEU1 LPGAT1 PLAT TRAF4 AMACR LRBA CIAPIN1 RPL22L1 LCLAT1 NAA30 PIP4P1 SCAND3 SLC16A10 YTHDF1 PDIA4 GORASP2 STT3A AP3B1 MIDEAS ZNF614 TMPO CCDC177 PFKFB4 TMUB2 CIDEA DEDD CDC14B PAFAH1B1 SRCAP TASP1 BCCIP MYADM RARB YBX3 OVCH2 GALK2 ITPA PRDM4 EGLN2 IRAK2 RAVER2 SLC51B TM7SF3 OR1C1 SDHAF4 UBE2C MYC CYS1 NDUFB1 MTRFR PTPRA CCDC184 UGP2 CD248 TRIM46 OPRK1 IFT56 TDRD3 DDX21 UPF3A PNPLA6 RGMB PEX12 RASSF3 COXFA4L2 SLC14A1 RPRD1B AP2A1 ATF6B MCM2 HES6 RAP1GAP2 HECTD3 MRPL46 SPINK1 SMTN FASTK ZNF585A PPM1E LRRC32 ASCL1 CAMK2D RUVBL1 TPGS1 FKBP3 NOS1 ADISSP PRICKLE3 MRPL18 AXIN2 ATG4D EEF1B2 SLC24A2 NEO1 LMO7 CREBBP H4C1 NDUFA6 CIITA ZC3H12A CDC27 MAZ CDC25A LIMD1 DERL1 USP32 PSMA4 IFT81 HNRNPA3 ZPBP2 USP46 EFNB1 MICB ZNF135 KHNYN LENG9 SAFB2 MRPS12 PCDHB9 TMEM41B GPSM3 PBLD DDX55 GPAA1 SNX11 KDM1A WDR89 PPP1R11 SLC22A23 SCN8A S100A6 HMGA1 SIN3A BLCAP TFB1M TENT5A KANSL1L LSAMP C2orf15 TRPT1 CEP350 NUCB2 TOMM40 C6orf62 KRT38 CCDC88C GLI3 ZNF460 TMEM203 FIZ1 MCOLN1 DGLUCY E2F7 C14orf119 SUCO RYK CFAP36 CTDP1 LYRM4 PREPL NDUFB3 DTYMK DHX9 NKAPD1 IFT122 OR4D10 TMEM185B EMP2 UTS2B PSMG1 WDFY3 WDR18 TMEM79 ETV4 UBAC2 RTCA CLSPN AKT2 ESPL1 DSE SLC25A45 SRF MADCAM1 NR4A2 CDKN2C NMRAL1 EPHA10 PDE12 SIN3B BCL2 ZNF24 PRR12 UBR1 AP3M1 USP49 SLC35F5 LRRC41 ATP23 HTR2C ARF3 NADK RAB1B RWDD1 PARP2 CAV1 FLOT1 CYREN MLLT3 IDH3A ZMYM3 MTURN VSIR ATXN1 LINS1 AMD1 PTPRR SMIM13 ADH4 FAM161A ANKRD37 MCRIP1 MEX3A DCBLD2 NTAN1 GFM2 TP53BP1 ANXA11 TRIM37 DNAJB5 RCAN1 PINX1 FLAD1 PPP3R1 PRDM11 USPL1 RGS6 PRMT3 PDK2 RNF128 ZNF687 GRTP1 TRERF1 USP45 UCP2 PPM1K ACTB GEMIN6 SERPINA3 NUP98 PIAS3 WDR5 SLCO1B3 CCSAP TRAPPC8 CNOT6L ENDOG PNO1 EXOSC7 ETF1 CCDC110 ERBIN PRKD2 NFIC PRORP ATP8B2 MEF2A SCGN NICOL1 RNASEH2B RPL36AL IMPDH1 CDC34 TMTC2 KLB UCHL3 ORC6 NPR1 SYTL2 OR5L2 VPS11 TNFAIP8 WDR7 TXNDC5 ZDHHC14 RNFT2 C3orf22 ASB8 IFT54 PDE5A ACSL1 WDR64 ACOX1 UQCRC1 UBXN2A XPNPEP3 GLYR1 ACOT9 DIPK2A KBTBD2 ISOC1 NOS1AP PBX1 YTHDF2 PRCP PPP2R5A TMF1 MTERF3 USP5 UBE2G2 DCTN5 ARLN RNASEH1 ST8SIA4 TBXAS1 PITPNB KCNT1 UGDH PRMT9 COA6 PIN1 GABARAP PIK3AP1 POU5F1 ACTN4 CD72 ADGRF3 CHSY3 ZC4H2 USP34 CSTF2T TMEM63B CDV3 ASH2L ITGA9 CORO7 FCSK FOXJ2 CFAP298 CYBA ADCY3 RGS19 RHOT1 CASP8AP2 TPP2 TATDN1 PTGER4 JOSD1 ACTR2 CFL1 ANAPC1 FAM177A1 CORO1A NPDC1 NCOR2 DNAJC18 PGBD4 LNPK PHF12 ANKRD13D RPRD2 OR8B2 FRMD6 ITPR1 GPHN SERPINA9 TSSC4 CSNK1G2 MOCS3 RAD17 PLXNA3 PEX11G RBM15 ELOC POM121L2 PPFIBP1 DPYD PCNX2 CDK8 LRRC7 DPY19L4 RNH1 KHSRP CACNA1G CEACAM21 SOCS2 PRPF40B SYNGR4 PCNX3 EHMT2 SDF2L1 LETMD1 RAB3IP IRX4 PBX3 PDE1A ARL4A MAP3K4 KICS2 GABARAPL2 MNT NUMBL ZNF783 STX2 TGFB3 CFAP61 POP4 ARMH3 TRIM35 OR5P2 CLIC5 TMEFF2 CMPK2 ARHGEF1 ZNF324 RASD2 H4C5 ATP5F1C PTPN1 GLB1L2 PHIP OR5AK2 SLC39A7 CCDC39 ITPR3 RAG1 DCAF6 MTMR10 EXOSC4 NFRKB CPT1A SMARCD1 DENR TAPT1 PIH1D1 IFNAR2 ZDHHC5 CNOT8 CFL2 PNMA2 PALD1 RTBDN TRPC5 MED6 SRP72 CCNG2 ZNF48 ATP2C1 FTL EDEM3 SPATA6 UVSSA USP15 TBC1D22A EXOC3 NRG2 OAF ZFYVE16 MESP2 PAGR1 SYCP1 CCR6 ZNF487 KIF1B ARPC1B TRIAP1 SYCP2L RAB40C

Column: JCSM-10-1295-s011.xlsx-F-Gene_Name
Caption: (some CpG sites are annotated with multiple gene names and regions, Supporting Information, Table **S2A**)  Table S2. Supporting Information  Click here for additional data file
Genes (278): ROS1 DCC FHL2 SLC2A8 PKD2 DOK6 RNF6 NHLH1 C11orf42 FSD1L OR51Q1 IL1B ASPG YJEFN3 ZFYVE19 ARL4C IFIT2 HSPA4 DIPK2B JOSD2 TRPV1 COL4A3 PLAGL2 TOP1MT C1QTNF1 CLUL1 NDUFB8 KDM5B E2F8 ESR2 PMEPA1 MYO18A ARHGEF6 GABRA2 EXOC2 ERMAP SLC25A25 VWA7 ZBED8L ZNF200 RIMBP2 USH1C SCP2 KDELR2 RELB B3GNT8 COMMD10 BNIP3L TMEM184B STX6 CHST14 CCPG1 LGALS8 FCHO1 PHEX PRKCZ NTM ETNK2 KCNJ1 FKBP9 ADCY7 LTBP4 CYTL1 RNASEL HAVCR1 PTTG2 TOGARAM2 OSBPL7 ZNF185 SNRPB2 CCDC9B GJD4 PCDHA13 CRYAA RFTN2 ZNF830 TMEM229B SUMO3 MRI1 CD46 CNKSR3 GRB14 PANK1 SLC15A5 ZNF619 DCAF4 RBM46 ADARB1 NCOR2 SSTR1 DAGLB SELENOK GPSM1 DNHD1 CCDC154 LETMD1 PEX19 PMPCB EXTL3 FOXP1 SLC44A1 AMBRA1 RUNX1T1 PHB2 CRK GFAP CKS2 GRK1 SLC39A10 TMEM41A CPNE9 GATA1 WDR12 STEEP1 METTL17 ZNF718 SMIM19 PTP4A1 INPP1 CXCL17 SGCE CNTN1 APOB GPM6A GTPBP3 AMER1 HOXC12 ZNF620 CLEC12B BEGAIN OR6B2 RPS6KA2 DUSP18 ADGRG6 SERPINB8 NYAP2 STK38 MTERF1 FARP1 HIGD1C REST C1orf167 GIP CDH8 SLC12A6 PDYN TTC31 NEU3 FBXO42 TUBG2 ADAT2 GPR119 SUCLG2 PAX4 TMEM237 STMN3 IL38 PLXDC2 CACNG6 BTN1A1 SMAP2 OASL ORMDL3 LMTK2 ELL3 FBXO34 LRTM2 E2F2 GRB10 NAV2 IRF9 HID1 TTR RNF113B KLHL13 EXD2 CCDC32 EBAG9 BEST2 PABIR1 SEC23IP TESMIN NGB CDK5RAP2 TM4SF5 COLGALT1 ARHGAP29 OR5H2 CAPSL ARL14EP NDUFS2 WNT4 IGFBP3 PLPP2 HLA-DOA CXCR5 POLR3H TOR4A IRF6 FAM216A EPX ATP10A UHMK1 TUBGCP4 TRAPPC5 PLEK2 TMEM220 CLASRP TBC1D12 TOP3A POLR1F KRTAP10-2 CIMIP5 KRT8 OR1S2 ESRRG MEF2B OR4C16 SAGE1 CIMIP2A GTF2E2 DNAJC2 RASGRP1 SYTL2 ATL1 CATSPERQ HOXA5 BOLA3 ITPRIP FUCA2 DNAJB1 KRTAP2-1 RAB3C ADRB3 TENT5B ZNF814 FMO5 PSMC4 PHF8 UTP23 IGFL4 PPP1R3C BTBD10 STAT1 GPD1L GALP LRRC59 CEP15 ZNF549 CFAP92 CCR3 RALBP1 C4BPA ZNF397 GRAP2 PPP1R14A PLD3 HDAC5 PSME3 NPPA LFNG TIMM22 ENTPD7 CPT1B ACP7 FGF22 TBX5 PPARGC1A ADAMTS6 TLDC2 CRADD CSDC2 LONRF3 ATP4B MORC1 KCNK18 AADAT ALOX15

Column: JCSM-10-1295-s011.xlsx-G-Gene_Name
Caption: (some CpG sites are annotated with multiple gene names and regions, Supporting Information, Table **S2A**)  Table S2. Supporting Information  Click here for additional data file
Genes (520): ATP2B4 LRIF1 ZNF2 TIRAP NUDT15 MC1R QPCTL ZNF564 ZNF649 DUSP14 CCND1 SRP72 WDR62 USP38 IP6K2 RNF149 IZUMO2 UVRAG ZNF512 RPAIN TNFAIP3 FAIM2 IPO11 ANXA6 PLEKHH3 NOP16 TTLL3 MSN GOT1 CYB5A SETD1B CEP70 ENPP4 ZNF395 KLHL25 KIF3B ATP5PO ERI3 STIMATE FAM222A SPC24 GABRB3 H4C3 COPZ1 UBAP2 NSMCE3 ALDH4A1 GPR61 EPRS1 PHACTR4 FANCF DAPP1 PDK3 ACOX3 SPDL1 GNA12 SNRNP70 MRPS31 MRTFA TBCCD1 RBM22 RRP15 NIT2 CHST14 FGL2 RPLP1 GH2 UTP11 SLC26A2 DHX57 FLII NARS1 UQCRC1 HADHA HSPA9 ZNF442 HDAC5 SEPHS2 SEMA7A HAX1 HNRNPAB PIP5K1B CYREN HDAC4 SLC30A9 SPMAP2L PPCDC SNAPIN THOP1 PDHA1 CC2D1B PRMT7 PDE6D BIN1 JADE2 COQ5 SLC39A8 H4C5 PARP14 ZNF573 IER5L WDR70 NBEAL2 ZNF136 NDUFAF7 SEC11C DCP2 ASB17 ZKSCAN8 DORIP1 DUSP10 ANKRA2 TES FEM1C TRIM45 RAB1A TRUB2 FLAD1 CYP4A22 DHX34 C2CD3 FEM1A UBB CH25H TFIP11 TTC38 KIF6 DPY19L4 CBLL1 CTSO SMARCA2 TRIM59 MTIF2 PLPP5 SLC25A19 BTBD10 AGPAT5 SPG7 TOMM5 CEP131 MARCHF8 FBXO21 PDE4C SSR3 PLLP UCK2 ATRX TCAIM MYLK PIGB B4GALNT1 TMEM80 CDC25A NBPF1 ARMC9 RAP1B ITSN1 CALCOCO1 SLCO5A1 NSUN4 IGSF9B STOM CASC3 TLNRD1 CLTA MCAT TMEM120A FZR1 NIPA1 RBM15 C1QL4 HTRA2 PACC1 RNF146 CCDC97 PSD LRR1 TMEM41B THOC1 TMEM101 SNRPF NRARP SEC22B AQP11 PAQR9 VPS26C CDC25B ZNF575 MAOA IPMK PFN1 ERBB3 NIPSNAP1 OGT MYL6 PES1 MNMIP1 PORCN RBBP6 MCC GSTZ1 CEP126 STAT2 HYOU1 PCIF1 FAM32A CYRIB CD276 PBX3 FNIP1 BTF3 SLC60A2 METTL4 EGR2 IFT140 ZBBX RAD18 PARN LMNB2 PEX2 DPP8 NAT16 FNBP4 ZNF706 MCCC2 RABGAP1 NTAN1 ATP13A1 WWP2 PTPRE DERL1 SMYD5 DNAAF3 POLD4 ZMYM1 NUMBL NEK4 ZDHHC7 SACM1L CCDC28A STX4 RABIF CCT7 RHOT2 G6PC3 L3MBTL3 NEDD9 SGTA SRGAP1 NOX3 SLC35B1 ZNF410 HOXA1 ZSCAN25 IZUMO4 ZNF200 ABHD5 BDP1 PNN GGA1 PPARGC1B DIP2B TP53BP1 SKIDA1 SPG21 BRPF1 CKAP2 AARS2 ACYP1 PTBP3 CEBPZ RYBP JPT1 PAX6 HNRNPR CFAP298 PRCC LRRC47 BMP8B CERKL RIMKLB JMJD6 FANCA MTFR2 LNPK TCEA1 PPP2R3C TRUB1 FAH ARHGAP6 TYR NCK1 TMEM214 GATAD1 TTC32 PRR5-ARHGAP8 HOXA4 CFAP43 NAA25 PPFIBP1 PIK3R5 PYCR2 RNF26 PEX7 TRAFD1 SHKBP1 SLC4A2 INTS8 CD300LG SLC22A15 HIPK1 POMP ETFA MCCC1 RMP64 TBCK PSMD3 MYCBP IL18R1 CCDC90B CIT RNASEH2B M6PR SESN1 ZRSR2 EXOSC10 FHOD1 AASDH LRRC8B BBS7 RUVBL2 COX19 ING3 DDA1 DCP1B VWA7 ERMP1 DAAM1 SMAP1 SETD2 DOLPP1 PARP4 ZBTB35 RPGRIP1L OGA ADSL WASL CDCA2 RHEBL1 RPRML MTF1 FHIP1B MRS2 GADD45A TOB2 PSD4 SLC2A4 AGK RPL11 TMEM126A TAF1A ABHD15 HMGCS1 ABHD8 ULBP1 TOM1 SQOR SCAF11 ZSWIM1 LIN37 CHPF2 EML2 MBLAC2 GINS3 H3-3B DNM3 ANTXR2 HACD2 FXYD1 CEP41 PCOLCE2 ELOF1 TICAM2 SDHD FADD CDC27 PHF21B BMI1 DNAI4 SLC6A6 SGK3 WDR31 CDKN2B RNF166 DNAAF2 DCUN1D4 ANKRD42 EEFSEC KAT6B CSNK1A1 RWDD1 CNBP FKBP7 COX16 GTPBP1 MTUS1 LIAT1 CELF6 FDX2 BANP SDHC KATNB1 CACNA1F FDFT1 IFT38 CCDC102A LDB1 C2orf69 STARD5 CISD1 NCOA3 GNE APOC3 OR5D18 KNL1 RSL24D1 GRPEL2 BUB1B PIGY GOLGA3 POU4F1 ERCC1 UPF2 CLOCK RRAS2 STAT3 AHCYL1 ST3GAL4 SLC37A2 ARMC1 C2orf42 UTP3 SNX2 FKBP1A ANAPC5 ZFAND6 FAM156A PDCD6IP ADORA2B WDR82 TRIAP1 HERC4 CEP295 NPPC RPL10A POLI PRKAR2A USP43 COG6 MDN1 SLC16A13 RHBDF2 DFFA SETDB1 PLIN3 ZNF70 NGDN ICAM1 DBR1 KLHL22 PPP1R8 WBP1 PYGB GTF2A1L L3MBTL2 FBXO30 ARID4A CRABP2 PANX1 ATP5MG SYNGR3 ZFP90 FLOT2 PRRC2A NTRK2 ZNF593 BPIFB4 PRR3 HELZ2 P4HB TKTL2 ZNF510 GSE1 IFIH1 SLC4A4 TMUB1 SIPA1 FAM111A COPB2 ATP1B2 PRDX5 FAM91A1 RAB1B NFE2L1 SIAH1 DMWD ZNF335 TAPBP MYNN ARL5A GTF2H3 EIF5A2 PANK3 DYNC1LI1 HMG20B RHOB MAGT1 ROPN1L EDC4 TIMMDC1

Column: JCSM-10-1295-s011.xlsx-H-Gene_Name
Caption: (some CpG sites are annotated with multiple gene names and regions, Supporting Information, Table **S2A**)  Table S2. Supporting Information  Click here for additional data file
Genes (88): IQSEC2 SLC51A IRF6 CPE MAB21L2 AMN ZNF532 PIK3C2B ALPK2 TP73 NRXN1 ALOX5AP SPMIP6 PIWIL2 MMP12 DOCK1 PRR23A SYT1 PCDHB3 AGK BEGAIN HSF5 COL4A4 KANK1 GPR142 KRTAP23-1 UNC80 DPY19L4 PRR9 CMTM1 UBE2U EXOC3L4 LRIG3 CLTRN NOL4 NUDT17 SEBOX SDR42E1 GJD4 SLC28A3 KCNJ14 TP53BP1 PAGE2 PDE11A CDH13 TSLP CISH DOP1B CDC50B SUCLG2 LDLR HIP1R SERPINE2 MYH2 GPRASP3 FAM178B LPCAT2 SLC38A5 NTAQ1 RPL10L GPRASP1 TCEA1 NCOA4 NME2 AHCYL2 UQCR11 SDR9C7 SMARCA4 MOB2 MAP3K15 CCL26 EVC2 CCDC190 NXPE2 ZNF112 SNRPN LIN7A TEX29 KDM1A GRAMD1C PSEN1 TMCO2 THSD7A DUOXA1 CLDN16 DIRAS3 GABRR2 C2orf92

Column: JCSM-10-1295-s011.xlsx-I-Gene_Name
Caption: (some CpG sites are annotated with multiple gene names and regions, Supporting Information, Table **S2A**)  Table S2. Supporting Information  Click here for additional data file
Genes (360): KLHL12 GAB1 GMFG IP6K1 HSPB1 MKNK2 FANCC NR5A2 PDP1 FAIM TMEM187 PCED1B ATP1A1 ELAC1 NRXN3 TOX3 GFI1 PSD4 SLC6A9 C1D CNPY1 DOK4 GPATCH2L MEPE MIMS1 ETFBKMT SETD4 KANK2 CPLX2 FICD DYNC1I2 IP6K2 CENPT DNAJB12 FBXO30 PPP1R10 DDX19B MUL1 VPS37C NAA16 HMGA1 CMKLR1 CDC26 PPP6R3 SEMA4F MRPS27 SYTL3 RNF31 PPP2R3A PHACTR4 ISYNA1 SLC6A5 TRPC4 ZFP41 FCER1A WSCD2 SCN9A POPDC1 COL19A1 TSPAN9 KLHL15 SEMA4B OGDH TESK2 DOHH ATOH8 NDUFS1 EYS CRYM GPRC5B KDM4A TAOK3 ACOX3 USF1 LRRC8D APTX NCAN IL6R PAK4 GATA4 XIAP RBM6 PROK2 SHMT2 MAK16 MCTS1 TAB2 C6orf89 COQ8B CCNB1IP1 PDHX MICAL3 STX16 FXYD5 PKIB EXOC1 IRAK1BP1 CYP19A1 ATP5F1A DCN SELENOM PRR5 SNTG1 C9orf72 PIK3CA C16orf46 ERP44 RPE HAUS4 UBE2D2 RAB7A RNF103 NUP50 RAB23 PLEKHG5 TRABD C3orf18 TASOR2 IFI27L2 TIMMDC1 DMKN ZFPL1 DHDDS OR13A1 PARP4 RASGEF1A PUM1 ADGRB2 ORC2 C19orf47 NADSYN1 MAF SEMA6A NCOA5 DENND2B TPCN2 BTN3A2 TMOD3 CANX RBM39 ZFC3H1 CLASP1 MRPL57 CHIC1 HMGN1 ZC3H13 MAP3K20 WBP4 SLC26A11 UTP15 AEN CEP152 CCDC24 MBNL1 DOK5 RBPJ FOXP1 KIF9 CCDC90B RNF14 ITGB7 FKBP15 PRL CCDC28B SYT1 ZNF365 WRAP53 NOD1 METTL22 IRX3 ZNF142 LHFPL2 PPIE ZNF789 ZNF644 SP110 EXOC8 PRUNE1 TRAPPC5 ZNF557 ARK2N MBP MAST4 TP53I11 PRSS35 POLR3C TIFAB RASGRP3 SGMS1 RAD21 DALRD3 NUP93 NID2 ZBED5 MYO18A CD2BP2 ELOVL5 IP6K3 CCNY MOV10 TSNARE1 PTCD1 LRRC4C RPS3 IQSEC3 CREB5 KCTD16 CLOCK SMIM14 TRIM23 ZBTB9 SMARCAD1 RPS21 THTPA CYSTM1 GLI4 VPS45 CLCN3 TMEM14A ADPRM BTN2A1 TLN1 TLR5 GNG7 YEATS4 RAB1B PHF1 ZNHIT1 PARP9 DUOXA2 RASGEF1B TAP2 DAGLA USP53 SLFN5 GPR68 TACC1 PDE12 SLC16A14 CRX YES1 FKRP CDC42SE2 LCOR CLPTM1 BRME1 FAM20B PTRH2 DUT ATP2B4 UBE3A CENPF ZNF700 AGBL3 DENND4A ADAR CMBL B9D2 BRD2 CHPF2 ACAT1 DHX57 ERLIN2 PPM1H ATP1A3 SAMD3 GRB2 BOLA1 CDKL3 CELF1 UBFD1 RNGTT KEAP1 EPS8 ZNF219 AVPI1 RAB10 ST3GAL1 TBC1D1 FMN1 AKAP10 NEU3 HARS2 FHIT ADA2 C17orf100 PLS1 TIAM1 SLC25A11 A4GNT STAG2 IRF4 MYH9 ABCB9 DIABLO KRIT1 NPHP4 ZFP2 SPICE1 MICAL1 HYKK HNRNPUL1 PPARD DROSHA FUT4 TNK2 RNF220 EWSR1 DSN1 DDX49 ABCA5 AURKB CEP128 KAT5 DGKA SAMD8 CD96 BROX PTPN14 UBA52 RPLP0 MBD1 KDM5A TECPR1 UIMC1 SNRPB2 TANC1 SENP1 GULP1 GJB6 SLC35H1 GSDMD NIN IMMP1L USP1 ZMIZ1 DCLRE1B PAFAH1B2 CLSTN3 SH3BGR TCEANC2 RERE SLC38A2 TAGLN2 RHBDF2 CDK2 NAV2 BDH1 TSC2 IL1RAP SLC25A19 PPARA MFSD8 EIF3L IFT56 TMEM106A CFAP57 PTGR2 PLEKHG1 ELMOD3

Column: JCSM-10-1295-s011.xlsx-J-Gene_Name
Caption: (some CpG sites are annotated with multiple gene names and regions, Supporting Information, Table **S2A**)  Table S2. Supporting Information  Click here for additional data file
Genes (205): B4GALT4 MECOM TEAD1 ELAVL2 ATP8B1 IFT140 NR4A3 ACSL1 FOXP1 DNAH9 MMEL1 CYP4F22 PLA2G5 PITPNM2 SNAP23 KLHL13 MISP ZNF322 SBK1 LRRC8A LINGO1 GAL3ST4 RBFOX3 POMGNT2 BMP4 RERE TMEM45B SSX7 ARAP1 EIF4E3 ITGBL1 EYA2 NFKBIB HIVEP2 SHMT1 MYLK3 DICER1 PAIP2B LRRC8D PHLDB1 SORBS2 WDR81 MFSD6 CDH12 SLC4A8 ANKRD45 BIVM ZNF415 SAT1 PPM1A KLHL33 ANKRD46 ZNF28 HOXB3 FBXL19 DLGAP2 ZNF547 MRTFA NDRG4 CCR1 SNTG1 DPF3 CCR9 ALLC TRIM60 REV1 EP400 CTNNBL1 DAXX TBXAS1 B3GAT1 SDR42E1 SYNJ2 MAPKAP1 SPSB4 VPS13D NFRKB BZW2 CHL1 GP5 SDK1 GDA MGST1 RAB27A RTL4 MID1 CCND3 NSMCE1 LRP5 GTF3C2 RIPOR2 ANKRD11 FKBP5 CAB39L FAM222A FRMD7 NLRP3 PIP5K1B HOPX ANKRD6 CLK3 ATP6V1C1 CCSER2 EYS CROT TEX14 TTC27 ETFRF1 ABHD2 CHST8 MAPK7 GUK1 CDH5 PTPRD CASZ1 NRSN2 PRKCZ WWTR1 NIPAL3 ACSL3 KIAA0825 BCOR NDUFS1 ST3GAL2 CCL17 SERTM1 TAPBP ZFHX4 XPOT SARDH SGMS1 MADD VRK2 AMMECR1 ZFHX3 INTS9 PABIR3 ACSF2 MYO9A KCNV1 ILF3 TDRD6 RBBP6 IFT38 AREL1 MEGF11 KDM4B ZNF514 PRPF40B FAM222B RNF144A TMEM86B GPR85 RPH3AL DOK4 C1orf167 APBA2 GSE1 RGS6 HRH1 MRPL21 SYCP3 MEST DSE ZHX2 RAB5C PTPN21 CYRIA MGAT4C CHRM2 PRR5 TP73 KCNA4 HDAC4 AGPAT1 BEGAIN TRPV1 IHO1 PEX2 PDE9A NXPE1 MICAL2 AMPH PTPN5 TMEM117 WNT10B IRF6 RHOT1 LHFPL2 PRLR NLRP11 ACTA2 IMPA1 PPP2R5D RAB7A DDAH1 ZBTB40 GLYATL1 GOLGB1 CELF1 CASKIN2 GALNT6 TPTEP2-CSNK1E ROBO2 ST6GAL1

Column: JCSM-10-1295-s011.xlsx-K-Gene_Name
Caption: (some CpG sites are annotated with multiple gene names and regions, Supporting Information, Table **S2A**)  Table S2. Supporting Information  Click here for additional data file
Genes (246): TAF11 PAN2 NMNAT1 STAT4 MORF4L1 GLUL DAPP1 CNGB3 TTLL11 PICK1 IPO4 SRSF4 C1QL4 ZNF506 TRIM65 SPRYD4 GPR135 ABL2 MICB G2E3 TRIB2 MCIDAS ARL4C ZNF615 RNF135 STOML1 TRPM7 EIF1AD CLU HEXIM1 FGD3 CCNB1 PIGY GABRB3 P2RX1 GPR107 CANT1 VPS36 PRKAA1 PBX3 ACBD5 MAFF GPN3 METTL25 PRKCA GALNT18 RAB15 HIF1AN COPS4 CCDC7 GFER PROCA1 CPS1 MON1A CREB3L3 PRDM5 TMEM134 C3orf52 TNIK PRKAG3 PDE3B GABRE MYO1D GNG2 FOXD1 NEUROD4 IVD CD69 TMEM175 RRM2B TOMM7 PWP1 ANO4 AKR7A2 YOD1 PLA2G12B CLPX P3H1 NMT2 TMEM126B C1orf52 PBLD RGS2 EYA3 GLCCI1 NRXN3 C1orf198 PSME4 MRPL58 SNX2 NEU1 TOMM34 CD37 MACO1 MAT1A PIGL MNAT1 CDK13 SLC30A7 RIPK2 MICALL1 TRUB1 KICS2 ZKSCAN4 SSBP2 ABHD11 UGP2 KCNAB2 CFAP184 PDCD11 MSRB1 MRPS7 GET3 PARP1 BEND6 KRT36 LGALS3 TXNDC15 DDX47 MFNG RFC4 STK39 TMEM167B SLIRP NAPEPLD LTBP2 SEC63 DDX28 TRIM9 H4C16 TRAF4 KPNA4 NUDT9 METTL17 UNG ATAD2 CFAP210 SLC10A4 SLC22A4 PBX4 MARCHF7 JTB RHOBTB3 PCNX2 CUTA GALC SPAG4 SRSF7 RSPH3 FRAT2 PSMG4 EPHX3 FOSL2 CHORDC1 PPARGC1B FASTK SLC25A20 IPPK BDH1 RBM43 CELF1 TTC14 EMC3 DDIT3 RBM22 TET1 MCCC1 ZNF827 RNF111 NOTUM C1QTNF1 HEXA C1QL3 RTCA ACP2 CCNH PHYH EMC1 SACM1L NDUFA2 VARS2 KHDC1 TMEM131L DDX20 ZNF467 CDK9 TRIM8 PDE5A TAPBP ARL6IP5 FKBPL ZXDC GFM2 ZNF419 FAM117B COCH AKR1A1 NOM1 GLOD4 REEP5 NOXO1 POLR2C EBPL S1PR4 BCAT1 SUSD4 CSNK1G3 HPDL PCDHGB4 MIDEAS RTBDN ASRGL1 TRIM25 DPYD NDUFAB1 ZNF132 UXS1 COL10A1 DDHD1 SLC17A5 JADE1 USP15 OR4K14 ISG15 PIK3IP1 PSMD1 UPF1 SCD5 NUP35 LBH ZC3H15 RHOU ACBD6 SELENOV ZNF688 POP1 JMY MAX UFC1 ATL3 RAF1 ZNF749 RBMS1 PBXIP1 RDH11 LAPTM5

Column: JCSM-10-1295-s011.xlsx-L-Gene_Name
Caption: (some CpG sites are annotated with multiple gene names and regions, Supporting Information, Table **S2A**)  Table S2. Supporting Information  Click here for additional data file
Genes (57): MCF2 BEST2 SLC22A1 LINGO2 MC1R MMP15 SMC2 DLC1 SLC49A3 PCDHB16 CELSR3 ARC UPK3A PRKAG2 FRMD1 PCDHB13 AMIGO3 H1-6 PRR23A ENG STON2 PCDHB3 SRSF1 CDK16 FST BMPR1B SACK1C GTSF1L TBC1D5 BHLHE22 EPHA2 PURA DUSP21 POU5F1 IRS4 PABPN1 OR8B8 IRF2BP1 FIGNL2 KBTBD7 KCNA6 CA10 OTUD5 COASY SEMA3E AGTR2 PHF7 SDR42E1 FRMD3 CST9L HYDIN OR2G2 LGALS3BP TGFB3 RCVRN KRTAP12-2 PUS7L

Column: JCSM-10-1295-s011.xlsx-M-Gene_Name
Caption: (some CpG sites are annotated with multiple gene names and regions, Supporting Information, Table **S2A**)  Table S2. Supporting Information  Click here for additional data file
Genes (620): SRCIN1 BFSP1 TNPO2 YBX1 SURF6 CAMKMT KALRN TMEM53 VPS51 DOK6 SLC6A5 KIAA1328 PTPA DDX5 HPSE2 AUH CLDN10 PLCE1 OTOP3 TIMM8B ITGAE NPAT PRKACA TACC2 RAD51B TBR1 FSD1L TSC22D3 HUNK ANKRD22 PTPN13 APOLD1 TRAK1 PKD1L1 MAML2 GSTO2 MAP2 CARD19 HSD17B1 PPP4R3B JPH3 ZFAND4 GALNT9 MAD2L1BP SPATS2 TRIM10 PDIA6 CTDSP1 MCM5 MND1 OR8U8 ITPR3 VAV2 SACK1D PEPD MAML3 TRIM47 SRRM3 NFKB2 CBFA2T3 HMGN2 LTN1 SH3PXD2A KIAA2012 SEMA5A RIIAD1 TAF10 FAM219B TPCN1 PPP6R3 VEZT ZNF385A DEPDC1B CDYL NEURL4 ADGRG6 POLE3 EIF3H DYRK2 APCDD1L CYTH3 LAPTM5 LIPT2 LMO7 PRKN IQSEC1 GPM6B SKP2 LRP12 PLCD3 ECPAS HID1 TBC1D22A UTRN RIMS1 MUC17 NTRK3 NRXN3 PPP6C TKTL1 IFT27 RPP21 SOBP ANK3 CC2D2A COL5A2 VEGFB NDUFB8 PMF1 CCL28 TBC1D8B LBH HSPB1 CLDND2 GPSM1 FBN3 ARID5B WHR1 HMGN3 MYO1F SLCO3A1 BCL11B GPNMB BRD2 MCC ARRDC2 VPS4A MUC19 OSBPL10 LGR5 ITGA1 SMCHD1 CFAP61 TIMM17B ARHGAP6 FUT8 ERICH6B DIP2C SFT2D1 ENOX1 ZHX2 FGGY RNF40 PGPEP1 ATXN7 CRBN WNT3 SERINC2 ST6GALNAC5 PRMT8 PITHD1 BAZ1A GABRD RNF43 IGDCC4 PIK3C2G CPNE7 SETBP1 PTCH1 GOLPH3 TBC1D10C RMP64 PAX7 TMEM254 HOXD10 RYR2 RPS6KA2 SLC5A9 CYP4X1 BLOC1S2 TBC1D20 PPA2 EMC2 ADAM9 WSB1 GALNT18 DENND6B CLCA2 LYRM7 PEX1 ARHGAP45 EXOC6B GPRIN1 CFAP300 YTHDF2 PROK2 SMAD6 MEGF6 PGAM1 MCM3AP PNISR MICAL3 ARMC3 CTDSP2 COG7 TPO PMM1 CNTN2 TMIGD1 NLE1 RICTOR GPC4 NAA25 NUCLEOLIN LEPROTL1 SRC IGBP1 KCNQ2 FSTL4 TTLL11 COL5A1 RPS3A ADAMTS13 IPO5 NUP214 TLE2 FZD5 HNRNPDL TBX18 VPS11 IFNAR1 LAMTOR5 CD2AP ASAP1 STAP2 TZMP1 GFPT2 FBXO7 DCTN4 CSTPP1 PRKCA ASTN2 TGFB1I1 SLC4A10 TSG101 FGF2 RAB37 VSIG4 CPLX1 SLC9A3 FBXL12 GRIK3 TAF7L ALK TDRD12 PDGFA BCAT1 COL23A1 ECHDC2 EIF3A CCDC146 SAP30L TTBK1 LTB MACROD1 CRYBG2 TMC8 ACRBP RORA CDH23 ARHGDIG JAKMIP3 PEX14 GNAI2 CPA6 DCP2 TBC1D1 DNAH12 UNC5B PEX5L NSUN6 TMEM132E STIM2 TRPC4AP SLC24A2 ONECUT2 SACK1B ANO10 CDC42BPG MYH13 MUS81 SDK1 DYNC1I1 PC MUSK PRKCI TUBA8 RUNX3 AHR ITSN1 PHOX2A ISCU TAF15 DRC11 MXI1 PANK1 SHANK2 CIB1 HNF1A NTM LDLR HOXD4 NTRK1 ARHGEF17 PRPF38A SRF GALNT7 NFIC TMCC2 ANKS1B HMGA2 C1R AP1G1 PI4KA RFT1 PIK3AP1 TRAPPC9 ATP2A2 PTGER2 TAPBP CHAF1A TMEM120B CYP1B1 DCBLD1 NLRP14 CRLF1 PSMC6 CACHD1 SLC29A3 CDH10 QPRT GLRX ADAM22 TOM1L2 LIN52 MOCOS ZNF804A GABRB3 IL17RE TSNARE1 CKAP4 CAV1 RCOR3 TMC2 GPR50 ZNF423 FBXO22 RAVER1 UNC119B SLC48A1 KIZ TBC1D23 PPP3R1 EIF3E RPA1 PAXIP1 PEBP4 GMFB RAB40B ITGB4 SCOC ITGA4 ATP6V0A2 TMEM11 PTPRM ARHGAP24 RP9 MAN1A1 CSRNP3 FRAS1 FAM32A CDADC1 ADAM11 LASP1 ABTB3 NEK8 SPAG16 OTUD7A HTRA1 CAMTA1 SYNGAP1 TMEM156 EHMT1 RIMS2 NOTCH4 ARFIP1 RNPC3 WDR90 POLRMT PPP2R2B FKBP3 ING1 PYCARD TTC5 GTF2E1 SLC15A2 AP1S1 SQSTM1 SHISA5 TDRD5 LIPM ADGRL2 GPAA1 NDUFV2 CKAP2L UXS1 SPIRE2 BZW2 WNT1 DNAJC8 RNASEH2C AP2A2 TTC38 PSPC1 MCRIP2 BABAM2 TYMP GSK3A METTL21A DNAAF5 ENAH CRIM1 SAMD14 SLIT3 CEP120 LARP4B TRAPPC1 COLEC11 IGFBPL1 BANP DEDD2 RAC3 COMP CATSPER1 SDC3 RSPO3 PHF21B TGFBR2 MLLT3 TTLL12 BCL11A WIPF3 MTX2 GALNT13 FHOD1 TOP2B PDXK MYB PHACTR3 USP28 KCNMA1 NXPH1 EFR3B ERN1 KIF26A CRYBB3 PAPPA GLB1L2 MYDGF GMCL1 MSC TUB ADRM1 NOX3 ELF3 TOMM22 SMG6 CGAS PRKAG1 PRAMEF5 CCT4 PARP1 TTYH3 MSI1 DPM2 SIM1 BRWD1 ACTN1 EXOC6 KCTD9 AK7 PPP1R9A ARHGAP28 SPATA1 CRAMP1 EPHB6 TRIM44 ADAMTS17 MTHFD2L NXPH3 PRSS16 PNPT1 BRD8 NRG3 PLPP7 CUTA RAB40C CHRD DRC8 XXYLT1 MAP3K4 MDFIC PROCA1 MAZ DGCR2 COL9A2 PRDX6 TSBP1 WDR41 TRIM39 CA10 TMA7 PEMT SLC35F4 CEP83 TTLL8 FOXP3 TXNDC15 BAD ARHGAP4 TENM4 GPM6A CACUL1 ATAD3B MDGA1 E2F2 KPNA3 TXNDC12 TMEM86A MRPL1 ICAM1 DGKZ CCDC6 ARPP21 RPS12 PTPRT EBF3 LRBA SLC44A3 PSME3 GPHN ZNF311 SHFL TRMT5 SCGB2B2 PCDH7 RLF DNAJB12 NINJ2 PRKCG RCSD1 KDM4B SZRD1 SCN5A PDE1A CALN1 OXCT1 MRPL12 RIMOC1 DLX4 UNC13B RASSF3 FGF19 CPE KIFC1 ZNF700 UBE2J1 ZC2HC1A LAT PLPP5 KCNN2 IRF2 SEPTIN9 PIEZO2 FGF22 METTL3 DNM1 APOL3 CCDC43 B4GALT7 GMDS COG2 GYG1 RASA3 TNN GRK2 FOLH1 VPS72 APOC2 PPM1N CACNA2D2 U2SURP ASB2 PPP2R2C GUCY1A2 COL13A1 NUP107 ZNF136 STARD13 KIF18A SLC15A1 PRDM16 COL11A2 LARGE1 GANAB RPL8 ARHGEF39 TOP1MT PNRC1 SH3RF3 DLGAP1 GET1 AGBL4 SLC16A10 NDST3 TNK1 TTC13 ARAP2 MAST3 CALD1

Column: JCSM-10-1295-s011.xlsx-N-Gene_Name
Caption: (some CpG sites are annotated with multiple gene names and regions, Supporting Information, Table **S2A**)  Table S2. Supporting Information  Click here for additional data file
Genes (1072): PINK1 PRR12 VARS1 ECH1 PRDM15 DGKQ FOXO1 AKAP12 PRKCZ MCC COLEC11 PAX7 ELP6 NFIB PTPN9 FPGS CCN5 CLPTM1L NVL EEIG2 GALC PLBD2 PTPRM NOTCH4 ETS1 DLG5 ERBB3 MROH8 CEP89 SND1 GALNT9 AP1M2 APTX DOLPP1 MTOR STPG1 IGF2BP1 AMOT SLC39A11 PPP2R2D GPLD1 DAB1 MAN2A2 EIF2B3 DLGAP2 TNFAIP8 SORCS1 CUX2 NEDD4L GTF2H1 FSTL4 COMMD3 PITPNM3 MED8 ARID1B SEMA3D GNAQ TRPM3 SSC5D TMX3 DZIP1 SMAD3 SEPTIN10 KIF25 AP3B2 CSTPP1 FAT3 PIK3R4 TPD52L1 SIPA1L1 KIAA1549 PRKX C1orf159 CCDC61 LPIN1 LRBA ARL15 SLAMF8 MORC3 SLC5A2 USP34 DHX38 RIN3 OTOF BFAR HTRA1 LZTR1 TENM2 XKR4 SEMA7A DUOX2 CROCC ATP8A2 HLA-DMA MMP16 ABLIM1 MBP TBC1D22A SGSM3 SETDB1 PDE9A SGPP1 NAP1L4 SPMAP2 SLC39A10 DDAH1 TTC23 PHC1 ITGB5 GRIK3 RNF145 METTL27 PPARGC1B MRC2 SH3BP5L PAK1 BCL11B TBCK MYO1E PRKN HVCN1 IGSF11 DESI1 TANC1 WWC3 SPTBN5 FOXJ3 SPTBN1 CALHM3 SIK1 NFATC2 IQCE OAS3 PRKD2 EMD PAXBP1 TPRG1 DNAAF5 SATB2 CACNA1D CAP1 KCNH1 TLN2 CUBN MCAM CABIN1 TUBA4A PIGQ LGR4 EPHA10 PANX1 KIF4A TSNARE1 KCNH7 ANXA11 DERA NFATC1 TRIM62 ESYT2 GRK5 SAT1 FAM241A TRPM8 HDAC4 DNAJB6 ASB13 TRIM26 MYOM1 AP2A2 XPO7 TRANK1 OCA2 ATF6B PRSS27 ECE1 SLC9A7 PRDM11 TMEM50A PNPLA6 ZNF599 NRG1 RPS6KA2 SPAG8 CCDC88C SNX24 PI4KA CPT1A DNMT1 IL10RA AFG2A MYO5B MLXIPL CAPN11 RASA2 TP53BP2 ACSL6 KCNK10 PHC2 SLC25A19 WDR24 VAV1 CANT1 UIMC1 RNF144A DCUN1D2 SIPA1L3 ARSG IGSF21 STXBP5 DYSF FAM117A TRPC4AP SHROOM3 BAG6 CTPS2 GATA2 ABCC1 SPMIP4 DNAJC5B PRPF8 KCNIP3 HIPK3 ZFYVE28 ERC1 PFKP LDAF1 ASCC2 ZNF789 AGAP1 EVL NTM CLEC16A DOCK2 BCL3 PKM BOLA3 RADIL GK CDC34 CHD5 SMARCA2 ZNF683 CAMKK1 TMEM120B PASK TULP2 SH2B1 CFDP1 COL24A1 PEPD LRRK1 IL12RB2 NOC2L PTPN13 SLCO3A1 IFNAR2 GRAMD1C RHOBTB3 CMTM4 ZYG11A HHIPL1 AFG2B DENND6A RAI2 CUEDC2 P2RX4 EEFSEC NPR1 CEP290 DEPDC5 TRIM2 KIF6 GAK LGR5 VPS13B NEDD4 MAGIX STAB2 SCIN RPTOR ARHGEF10 PHF20 RGL1 PDE6A DENND1C ATP2C1 LARP4 IFT140 CDCA2 ANGEL2 MXD1 PITPNC1 TCF7L2 MTSS1 MYO15A CD44 OSBPL7 LRRC8C ATP11A M1AP KSR2 BTNL2 TNIK ELK3 NOP9 IARS2 AGO2 VAC14 IPO9 ALG12 SMOC1 PTPRC IGSF9 RALGAPB KIFBP FAM221A GAREM1 PPP6R2 PNPLA7 SNX32 NSD2 WIPF1 KHDC4 SNX29 DNAJB2 MYBPC3 ATP8A1 GDI2 PCDH7 CRYAA MEGF6 B3GNT9 DDX51 FBXO31 LPCAT1 PHLDB2 TBX6 PAK6 BICD2 SKAP1 BRCC3 MICAL3 TUBA3C PTPRF URB2 RASGRF2 C3orf49 STK39 EGFR C1orf21 ZNF8 GATAD2A BRD9 AIFM1 WNT5A SLC29A3 NAGPA MGRN1 ATP2A2 PGBD5 JPT1 IFT74 THAP4 CD300E ARHGAP15 TEAD1 TRABD2A NPRL2 RREB1 PVALB ALCAM CPM IL17C MAP1LC3B SHANK2 ELF3 MTCL2 POLR3B TPD52 U2AF2 VPS41 TBCD GMDS CTNS BATF3 CTTN IDO1 KLHL18 PTGIS ADD1 KLC1 STK24 METTL24 MCUB C19orf47 AGPAT3 PID1 DPH1 ZNF646 CDC25C PEX10 TLL2 SMOC2 VENTX FAM13B ITPR3 APCDD1L SLC22A3 APOB PLEKHM2 KDM2B CLEC17A FAM78B TRAM2 EPHB2 MBNL2 BACH2 KLC3 EGFLAM CFAP74 BICDL1 SLC4A4 MAN1B1 CAMK2B TRIOBP GRID1 PPP2R5E SLC6A19 CPLX1 LAMC3 SLC9A2 MALL SMYD3 LMF1 ARHGAP6 PCNX3 MFSD6 MARK2 UBE2K CD38 CCT2 VPS53 PRKG1 CENPF TNIP1 LAMA1 DSCAML1 GFRA3 CCKAR WDR86 MAP4K4 EXOSC10 DCHS1 MAPK8IP1 BCR DIP2C TAFA5 FBXW11 PHF8 FOXRED2 ACRV1 PIP4K2A SPNS1 HCFC2 METTL15 INTS1 COPS7A PARP10 FAM20C PLEKHA7 BCL2L14 PYGM SPEN HK1 TMOD2 CCN2 ATP1A3 THBS2 SCRN1 PROZ LHPP FAM178B NADK2 CGNL1 FGFR4 KIRREL3 TAOK3 ATP9A PRRC2A SH3RF3 ZBTB20 SLC1A2 PLD6 LAMB3 LLGL2 JARID2 TCF4 UBE2I FRYL AANAT KCNK5 TXNRD2 DNAJC13 SPG7 AMDHD2 SUSD6 VGLL1 NXN YTHDF1 SNTB1 SGPP2 RNH1 NEO1 GASK1A DCTN1 ADAM12 DAAM1 NKAIN3 STAU2 CNNM4 OTUD7A ITPK1 KIFC1 MAST1 PTPRH ADCY3 IPO8 MYO16 EEF1AKMT3 ACOT7 EHMT1 ZNFX1 WWP2 XPO6 PMPCA ESR1 IKZF1 NDFIP2 SLC35H1 CDH23 CCDC57 VWA5B2 OPCML ERGIC1 SPTBN2 HSD11B1 SLC27A5 VTI1A SUFU ARL8B SHB VWA7 MGMT KANSL3 KAT5 IMPACT ARHGAP22 RAB8A FANCC PCNX4 KDR CD37 TMEM44 BRF2 ARRB1 TSPAN3 ANKRD16 NPAT CFAP97 TRIM23 PPCS RBM11 TMOD1 ENPP6 NFIX TCEA3 CLASP1 SMG6 GPR158 TIPRL MTHFD1L ZNF274 TLE4 PKN3 TCF12 VRTN ZNRF2 GARIN5A PCYOX1L SNTG2 ZFAT FMNL1 WWOX CERK MRGPRE ODAD1 FH DOCK10 ZSWIM3 PELI2 PEX14 RABGAP1L SLC25A25 FARS2 MMRN2 SLC22A5 IGDCC4 DMD HTT NTNG2 ILF3 RALGAPA2 HSF1 TSC2 ACO2 CACHD1 PPARA CCDC154 FLII AUP1 CLUH CTDP1 MAX XG MORC2 TNS4 TLE3 AGPAT4 ERICH1 KNDC1 ARMC10 AKAP1 AHRR APP EFR3A SLC13A3 ANKRD30BL CDH4 SPIRE2 SLC22A23 FMNL2 LRPAP1 TPCN2 MAN2B1 BLTP2 PIDD1 HOXC13 CRIM1 SPATA13 RPH3AL VXN ZNF592 MTAP RAD51B ASH1L USP6NL CSRP3 CEP164 ADAMTS2 CA7 PAPPA ITGAE EDRF1 MID1 SLC30A1 MVB12B CHID1 STAC2 LRPPRC SLC52A3 PHACTR3 AMBRA1 COL4A2 EXOC2 COMMD8 SHROOM2 C21orf58 DCC MAPK4 FDFT1 CFAP61 ACTN4 FAT1 SDC2 TBC1D9 SYNM DENND1A ARFGEF3 LRIG1 SSR3 PIEZO1 TIE1 CNGB1 ADGRG6 PDLIM3 POLE RAB11FIP3 KLF12 CNOT3 PSTPIP1 PTGDR CDH13 SCARB1 IL17RA NFIC RBM42 PCMTD2 APBB3 TSPAN15 CSNK1G2 CERS6 BORCS8-MEF2B SEMA5A RAPGEF6 DYNC2I1 NELFE NRAP METRNL EIPR1 BCAT1 PIGR CLCN5 CD34 DOCK7 NTRK3 PLCH1 SRGAP2 CSMD1 SS18L1 CAMTA1 TMEM74B CSNK1D MARCHF4 ME3 DPF3 VWA2 MCF2L SPMIP6 CASP5 PANK4 TNRC18 PEBP4 RRP8 GPA33 SYT13 HGS JPH3 PLEKHG4B TIAM2 ZNF862 GOLM1 GALNT18 DOCK9 HDAC9 CDH2 B4GALT5 ABR AMMECR1 FAM135B HSPB8 ASIC2 FAM193B IQCF6 DTNBP1 SEC24B LIFR NCAPG2 NGEF LUC7L ANKRD52 NHLH1 PNKD IPPK BRSK2 PTPN3 PRKCA MRTFB SDC3 SNAP47 TTI1 TOM1L2 IQSEC1 VIPR2 TMEM248 AFAP1 TFDP1 MAOB NEK4 TRPC7 POLA2 ACTR5 HSPA12B PIGG FLYWCH1 UBQLN4 CCAR1 NUP210 FOXK2 SERPINB9 FBLN1 ELAVL3 SURF1 SYT3 GPC6 KCTD18 HEG1 ADAMTS7 TRAPPC12 TNK2 GSG1L PRKAR1B RAPGEF2 TYW5 CARD11 CDK10 PRDM16 KIRREL1 ZFYVE21 VPS33A NR2C2 TRDMT1 BCAT2 EXOC6B PTK2B PTTG1IP TNFRSF21 COL7A1 BABAM2 CIAPIN1 CACNA1F LPP TBC1D14 TTC27 FTO CSNK2A2 ASCC1 ANKS1B PCNT SUMF2 PTPN18 MGST1 UVSSA TEX2 ARHGAP21 TPK1 CMIP ZNF579 CNTROB RNF13 APLNR DOT1L HERC2 MTLN PIAS1 COL23A1 DOCK8 GLRX3 MPP7 NIBAN2 CFAP47 PTDSS2 SLC12A6 MMAB PPL RIMBP2 PGRMC1 USP47 UCKL1 PTPRN2 SYNGR3 LETM2 IQSEC2 GTF2IRD1 MEMO1 ARSD GABRA5 DYRK2 MYH9 MTCL1 RRM2 LRRC47 TBXAS1 CCT6A INPP4A TMEM132D TBC1D16 DLL3 WDR27 TRIM31 ANO2 GALNT2 OSBP2 ADAM22 ATRNL1 DHPS CHERP SCAF1 NSD1 EPB41L4A SGSH MFHAS1 CTNNA1 KLK6 MLKL TULP4 MYH7 DNPEP SLC39A13 VSTM4 SEZ6 VOPP1 CARD14 TANGO6 ZNF700 GFPT2 MEGF8 NUDT16 CREBBP UBE3C ATXN10 PDE10A MAML2 DDX60L MTA2 PIGA ANKRD11 WDR25 MINK1 OBSCN PARD3 CHRNA4 C1orf105 COA8 WNK2 CLASRP KCTD7 REEP6 CHLSN TAP2 SLC25A14 GPAT4 NCK1 CTIF GNB1 SLC9A8 MEIOSIN TAPBP ASAH1 MRPL23 SDCCAG8 GRID2IP SYT14 RAP1GAP2 GAS7 DHX34 INPP5A CERS2 GOLGA1 WDR90 PTCH1 PTEN GYG1 PPP1R21 ABCC12 SRPK2 EP400 TOR4A FOXK1 PLCH2 UNC13A CACNA1H FHAD1 ANK1 CHN2 ABCA3 DENND2A ZNF333 EFCAB14 MSRA SLIT2 UST GLIS3 ST14 KCNAB1 CNFN INTS6L LGALS8 MRPS30 DISP2 TSEN2 KCNQ5 PHYHIP NAV2 DNAH12 WRAP73 FBRSL1 MAST4 MYT1L SLC38A10 YIF1A SUCLG2 SPTB ZFPM1 UGP2 FMN2 DDAH2 RSRC1 BMERB1 CDH3 SHISA9 PTPN23 MYO10 HIRA CYP46A1 SUPT3H ARHGAP26 KCNC1 POU2F2 SLC35F3 MEIS1 MAD1L1 CTDSP1 NYAP1 DGLUCY EFHB NHSL2 AARS2 LCP1 MAMLD1 MAP4K3 PILRA IGF2BP2 DYNC1H1 MED27 AXIN1 STRAP SLC22A6 GRAP2 RBL1 DAB2IP COXFA4 NOXO1 MSL3 ESPL1 SMARCC2 GOLGA4 PCSK5 ZER1 HCN2 PPFIA1 CARMIL2 EHF SAFB2 NCOR2 ARHGAP24 IFI35 SLMAP TRIM33 MAP3K11 CPNE5 GLB1 TRAPPC9 ITPR1 SNRNP35 AMFR ACOX3 CCSER2 NEURL1B SERBP1 PPP1R13B VARS2 OSBPL10

Column: JCSM-10-1295-s011.xlsx-O-Gene_Name
Caption: (some CpG sites are annotated with multiple gene names and regions, Supporting Information, Table **S2A**)  Table S2. Supporting Information  Click here for additional data file
Genes (37): PRELP DPPA5 SDHAF1 ZNF618 ZNF771 ZDHHC22 HIPK2 ST3GAL2 NRGN PEDS1 ANKRD42 ADCK5 H2BC9 NCAM1 KLC2 FER SIRT5 TUBD1 PLEKHG4B FSHB SLC6A18 BAALC CARD11 LRRC14 PSCA SPATA2L CANX MOG SEPSECS GPT2 FZD5 GMFG HSF4 PPP1R1A MPRIP KLHL6 ZSCAN1

Column: JCSM-10-1295-s011.xlsx-P-Gene_Name
Caption: (some CpG sites are annotated with multiple gene names and regions, Supporting Information, Table **S2A**)  Table S2. Supporting Information  Click here for additional data file
Genes (83): NDOR1 SRD5A2 ZXDA ELMO2 B4GALNT3 CASP2 CCNL2 POLD4 RBM19 ZEB2 DLGAP4 NECAB3 TSPAN14 ARHGAP19 FLT4 RNF103 PTDSS1 HAPLN3 TBC1D2B ZNF275 ERLIN2 SNTB1 PRR23A SOX6 GZMM DAPK3 CCDC185 AURKA CBFA2T2 COL27A1 NLGN2 CHST3 TSEN2 INPP5E ENTPD6 CYB5B MUC5B OGFOD3 ACTMAP FARP1 PROX1 TICAM1 TMEM47 COQ9 SSTR5 EP400 FGD2 PLXNA3 DNAJC16 CGNL1 NAPB ADCY9 YAF2 ALKBH6 RNF216 MYO5C PEX26 ST3GAL1 MAML2 TPPP CLEC16A NPAS1 DTWD1 DYRK2 SMCR8 PRPF8 NOP9 SLC24A2 TMC8 NCOA3 BORCS8 KIAA0930 WDR26 USP40 CPEB3 NLRP7 HIRA PFKFB3 RRAGB MYO1H TMEM250 NR2C2 ATG9B
